Paper: PMC4097314
Source: Rummagene, which extracts columns of genes from supplementary tables. Genes are given as human symbols even where the study used another organism, and not in the table's order.

Column: v1.xml-Table_1-Gene
Genes (13): ADH1B, ADH1C, ALDH2, AUTS2, CHRNA3, CHRNA5, CHRNB4, CNR1, CYP2A6, CYP2C9, FAAH, GABRA2, OPRM1
